Paper: PMC7027324
Source: Rummagene, which extracts columns of genes from supplementary tables. Genes are given as human symbols even where the study used another organism, and not in the table's order.

Column: etm-19-03-2133.nxml--Gene_name
Caption: sec and 72°C for 30 sec, then dissociation stage. Primer sequences are presented in **Table I**  Sequences of the primers used for reverse transcription-quantitative PCRATGLHSLPDK4CPT1aCPT1bFASNSCD1DGAT1PPARαPPARGC1AGAPDH
Genes (8): PDK4, GAPDH, SCD, LIPE, PPARGC1A, DGAT1, FASN, PNPLA2
